Source: Rummagene, which extracts columns of genes from supplementary tables. Genes are given as human symbols even where the study used another organism, and not in the table's order.

Genes (11): MMP13, FGF8, SHH, RUNX2, SMAD1, BMP4, BMP2, LEF1, NOG, VEGFA, NCAM1
Column: 12917_2021_Article_2955.nxml--Gene
Caption: NOG expression was reduced (**2**)  Differential expression of NOG and genes that NOG regulates in the BMP Signaling Pathway from SCCED Boxer dogs with NOG deletion compared to SCCED non-Boxer without the NOG deletionNOGAlpBMPBMP2BMP4FGF8LEF1MMP13NCAM1RUNX2SHHSMAD1VEGFA

Paper: PMC8314488
